Paper: PMC3405518
Source: Rummagene, which extracts columns of genes from supplementary tables. Genes are given as human symbols even where the study used another organism, and not in the table's order.

Column: main.nxml--Unnamed_3
Caption: **Table 1**  Experimental coverage for all the elution modes and selected mobile phase flow rates for the spiral column on a J-type CCC centrifuge for conducting CCC in the present workMobile phase flow periphery → centre (i.e. H→T)U-O-HU-H→(T)G1G2G3G4G5G6G7
Genes (6): C2, C3, C4A, C5, C6, C7

Column: main.nxml--Unnamed_7
Genes (6): BAG6, C6orf47, CLIC1, GPANK1, MSH5, PRB3
